Paper: PMC9856519
Gene lists read by software from the paper's tables and supplementary files (Rummagene). Names were converted to human gene symbols, whatever the organism studied; row order is not kept.

Column: cancers-15-00412.nxml--Protein_Code_Uniprot
Caption: NR groups at time T0 and T1 was obtained also with the ANOVA test (**Table 2**)  Proteins selected from those differentially expressed in Table S4 and ANOVA statistic for time and responseProteinsAPOL1GELSGFI1LCATLMNALYVE1ROR1SHBGTECZNF573
Genes (12): APOL1, GFI1, GSN, LCAT, LMNA, LYVE1, ROR1, SHBG, SOD3, TEC, VPS18, ZNF573

Column: cancers-15-00412.nxml--Protein
Genes (8): APOL1, CD40LG, FCGBP, HABP2, LCAT, LMNA, LYVE1, ROR1
